Paper: PMC5062578
Source: Rummagene, which extracts columns of genes from supplementary tables. Genes are given as human symbols even where the study used another organism, and not in the table's order.

Column: ddw058.nxml--Gene
Genes (32): GALNT8 NOS1AP PLCL1 MEF2D LITAF TRPC4AP LSM3 HEY2 CDH2 XPO1 KCNB1 NFIA KCND3 KCNA7 CDKN1A DPT TCEA3 LUZP1 SCN5A TNKS KLF12 ROS1 EDEM2 NDRG4 GINS3 IGF1R LMF1 SKI SOX5 SCN10A DEFB136 TBX3

Column: supp_ddw058_ddw058supp_tables.xlsx-Supplementary_Table_7-Unnamed_3
Caption: Supplementary Data
Genes (19): HEY2 GALNT8 SKI LSM3 KCND3 ROS1 NFIA XPO1 MEF2D KLF12 CDH2 LITAF NOS1AP CDKN1A TNKS IGF1R SOX5 TBX3 DPT

Column: supp_ddw058_ddw058supp_tables.xlsx-Supplementary_Table_11-Unnamed_10
Caption: Supplementary Data
Genes (12): RFTN2 HEY2 WNT4 PROCR TRPC4AP PLCL1 NEIL2 MARS2 LMF1 EDEM2 CDKN1A TCEA3

Column: supp_ddw058_ddw058supp_tables.xlsx-Supplementary_Table_12-Unnamed_5
Caption: Supplementary Data
Genes (303): USP34 RPP30 GFRA2 SLC13A4 SIAH3 VGLL2 SLC22A17 PPP1R3E LSM3 YTHDC2 LITAF ZNF79 ZDHHC22 SAMD15 NEBL TMEM43 ARFGEF2 NIBAN2 EFS POMT2 ITCH NLRP14 CRYBB2 NME7 COQ10B LHB NAXE ARSG PCCB KCNC1 ANKRD44 DDX20 GSDME IQGAP3 MAP2K4 MMP24OS RNF4 SF3B1 RAB31 EXOG NDUFA5 SNRNP70 RANBP17 LMOD2 MYL2 CDH2 BICD1 GNPNAT1 APOA4 CTSB SOX7 IL20RB TRPM5 DLL1 BLZF1 CYB5R5 TM6SF1 MFHAS1 FERMT2 TXNDC11 CHRAC1 NCK2 ROS1 SIK3 SSTR5 HDGFL3 SEMA3E GSTZ1 NPM2 SKI MCC C19orf73 FSD2 HTR7 NUP205 HPSE2 CTNNA3 CCT3 CIPC TDRD5 GOPC BUD13 NOXRED1 CNOT1 HTR1D PI16 METTL13 PRRC2C VIPAS39 APOA5 EHD4 RGMA LIN7B ANKRD1 RYBP NPM1 TMED8 PPFIA3 PPP1R3B ASB15 PLK2 RAP1A TMEM63C GALNT8 BNC1 RSRC1 EIF2S2 SCN10A ANK2 RAI1 KIAA1671 CSE1L ACSS2 MTMR9 PLCL1 APOC3 FAM167A SETD6 KCNQ1 STYX LMF1 STAG1 UBR3 CCDC141 ACVR2B TNKS SRSF3 KCNB1 HNRNPR TCEA3 SPTBN1 ETV1 ADAMTS18 CCDC63 STAU1 C15orf40 RMP64 NGB MORN1 MOB4 LINGO2 MEF2D CDH11 PALS2 HRC HSPE1 RFTN2 TCEANC2 TGFBI LRRC28 RNF212B CHD2 GARNL3 BCAS3 PRSS55 GBE1 IGF1R MYT1L PRDM16 SLC35G2 RHBG CHCHD4 GINS3 HOMER2 SCN11A GOT2 DNM3 PPARGC1A KDM1A DMTN AGO2 MRPL37 PPP4R1 GPATCH4 SH3PXD2B KCND3 GTPBP8 SOX8 NFIA BCL2L2 NCOA6 FAAP20 TSACC CD200R1 CRYBB3 NDUFA9 MEF2A RP1L1 PPP2R3A FGD4 HSPD1 BOLL EN1 VAMP4 ZNF436 TRPS1 DOK2 C8orf74 SLC16A6 GGT7 CAMK2D DYRK4 TLX3 SCN5A GFM1 SLC38A7 LUZP1 EDEM2 APOA1 MSL2 XPO1 DYNLRB1 EML6 CDH13 TRPC4AP STMP1 PEMT SNN BTBD1 NCK1 GATA4 FGF18 OLFML2B MAP1LC3A FDFT1 EYA4 GSS SLC2A8 ZNF214 PROCR CPNE5 SLC7A8 SERGEF DDX27 AKAP3 TOR1AIP2 RUVBL2 PRKCZ FHIP2B CDKN1A FAM163A WASL PTK2 RALY AMZ2 STAC ROBO2 SLC19A2 OSBPL3 SMAD5 ATP1B1 BLK DPT PINX1 MSRA F5 TP53INP2 BCL11A SPATS2L KCNA7 TTN MARS2 XPC MYH7B ERI1 SPTBN5 NCOA7 ZNFX1 RBMXL2 TBX3 MEF2C ZFYVE28 PIGU TSSK1B PTPRT NOS1AP FGF17 TRPM4 SHOX2 MYOC INKA2 STIM2 MMP24 IQUB CHMP4B MLF1 OLFM3 SREBF1 KCNA6 XKR6 LXN WHAMM HEY2 SSBP3 GYS1 LRSAM1 PABPN1 XPO7 ZPR1 NDRG4 KLF12 ASAP3 CCDC181

Column: supp_ddw058_ddw058supp_tables.xlsx-Supplementary_Table_12-Unnamed_6
Caption: Supplementary Data
Genes (303): DYRK4 SAMD15 ARFGEF2 CIPC TMEM43 PRKCZ PIGU SSBP3 VAMP4 CD200R1 KCNQ1 RUVBL2 NOXRED1 FAAP20 KIAA1671 PTK2 SOX8 WHAMM ASAP3 TSACC ARSG TOR1AIP2 RNF212B NPM2 RAB31 RFTN2 EFS HEY2 LITAF EHD4 OLFM3 CPNE5 GSDME MEF2D VIPAS39 C19orf73 TRPM5 MAP1LC3A PABPN1 COQ10B TRPM4 CCDC141 GSS BICD1 FGD4 NFIA LUZP1 FHIP2B TMEM63C GFRA2 FDFT1 KCND3 XPO7 C15orf40 RSRC1 SCN10A ANK2 PPP2R3A ZNF436 SIK3 AGO2 KDM1A SETD6 BOLL MYT1L SREBF1 PTPRT ACSS2 KCNC1 ZFYVE28 SLC38A7 SKI APOA1 BLK STAC METTL13 PPP1R3B MARS2 SLC16A6 NAXE PLK2 HPSE2 POMT2 NGB PPP1R3E TBX3 STIM2 HOMER2 KCNA7 MAP2K4 RALY ATP1B1 STYX EML6 NCK2 DDX27 RBMXL2 GSTZ1 EDEM2 SHOX2 CDKN1A ROBO2 IGF1R HOMEZ MYOC SNN CDH13 LXN GTPBP8 YTHDC2 VGLL2 CDH2 HSPD1 SRSF3 ZNF214 MCC SMAD5 GINS3 CSE1L SIAH3 NDRG4 DOK2 HNRNPR MSRA LIN7B CHD2 SSTR5 ETV1 ASB15 BUD13 SLC2A8 LMOD2 SPTBN5 PLCL1 TXNDC11 DLL1 RAP1A LINGO2 MFHAS1 TCEA3 GFM1 FERMT2 GPATCH4 RANBP17 PI16 CDH11 ANKRD1 MRPL37 SLC19A2 TRPC4AP ROS1 BTBD1 HTR7 FGF18 NPM1 PCCB PRDM16 GBE1 CHMP4B CRYBB3 ERI1 TSSK1B NLRP14 SCN11A LMF1 STAU1 NUDT18 SLC35G2 ZNF79 DMTN SERGEF PRAG1 MORN1 NCOA7 RYBP BCAS3 PROCR NCK1 SNRNP70 APOA4 CCT3 RAI1 CTSB ITCH MLF1 GNPNAT1 NCOA6 TGFBI NEBL STMP1 TP53INP2 LHB SLC13A4 TTN TMED8 CYB5R5 SEMA3E MEF2C INKA2 F5 NUP205 RHBG HRC TNKS PPP4R1 XPC BNC1 DPT CAMK2D SOX7 TM6SF1 APOC3 KLF12 MTMR9 EIF2S2 KCNB1 OSBPL3 MYL2 C8orf74 WASL PRRC2C OLFML2B FGF17 RGMA BLZF1 CTNNA3 MOB4 XPO1 GYS1 LRRC28 PINX1 SLC22A17 DNM3 FAM163A CHCHD4 ZPR1 DYNLRB1 RP1L1 NME7 DDX20 GALNT8 ACVR2B LSM3 GATA4 EXOG CCDC181 NDUFA5 RNF4 ZDHHC22 IQUB KCNA6 SF3B1 BCL11A PPFIA3 EYA4 NOS1AP UBR3 ADAMTS18 ZNFX1 RPP30 GGT7 CCDC63 CRYBB2 EN1 AKAP3 STAG1 SPTBN1 SCN5A PRSS55 GARNL3 GOT2 HTR1D BCL2L2 MMP24 FAM167A RMP64 PPARGC1A LRSAM1 HSPE1 TCEANC2 NDUFA9 SLC7A8 TLX3 TDRD5 USP34 CHRAC1 ANKRD44 CNOT1 SPATS2L MYH7B MSL2 GOPC NIBAN2 IQGAP3 FSD2 TRPS1 APOA5 PEMT MEF2A IL20RB XKR6 SH3PXD2B AMZ2

Column: supp_ddw058_ddw058supp_tables.xlsx-Supplementary_Table_13-Unnamed_2
Caption: Supplementary Data
Genes (27): CHCHD4 TCEA3 CDKN1A NCOA6 IGF1R MEF2D DEFB136 NOS1AP HSPD1 TBX3 KCND3 LITAF GINS3 TNKS SOX8 KCNA7 SKI SCN10A PEX13 SOX5 KLF12 GALNT8 KCNB1 DPT HEY2 NFIA VGLL2
